Paper: PMC12386803
Gene lists read by software from the paper's tables and supplementary files (Rummagene). Names were converted to human gene symbols, whatever the organism studied; row order is not kept.

Column: ijms-26-07806.nxml-Table_2-Cell_Surface_Markers
Genes (8): CCR4 CCR6 CCR7 CD4 CD69 CD8A CXCR3 PDCD1
